Paper: PMC3075799
Gene lists read by software from the paper's tables and supplementary files (Rummagene). Names were converted to human gene symbols, whatever the organism studied; row order is not kept.

Column: v1.xml-Table_1-Unnamed_0
Genes (8): C12orf57, C2, C3, C4A, C5, C6, C7, C9
